Paper: PMC11443845
Gene lists read by software from the paper's tables and supplementary files (Rummagene). Names were converted to human gene symbols, whatever the organism studied; row order is not kept.

Column: 12903_2024_Article_4882.nxml-Table_2-Core_Matrisome
Genes (17): COL5A2 COL4A1 COL4A2 COL18A1 COL1A1 COL3A1 COL6A1 COL5A3 COL14A1 COL5A1 COL6A2 COL16A1 COL15A1 COL8A1 COL6A3 COL1A2 COL12A1

Column: 12903_2024_Article_4882.nxml-Table_2-Matrisome_assosiated_protein
Genes (26): LAMA2 CRELD1 EFEMP1 LAMA3 ECM1 LAMA4 FBLN2 FBLN5 GAS6 CCN2 IGFBP5 FBLN1 EDIL3 EMILIN1 CCN1 FBN3 IGFBP7 IGFBP2 AEBP1 FBN2 FN1 HMCN1 CTHRC1 LAMA5 IGFBP4 EFEMP2

Column: 12903_2024_Article_4882.nxml-Table_2-Unnamed_2
Genes (27): NID2 LAMB2 MFGE8 POSTN THSD4 MXRA5 SRPX LAMB1 PCOLCE SNED1 LAMC1 LTBP2 SPARC TGFBI LTBP3 PXDN SLIT3 VWA5A NID1 LTBP1 SVEP1 THBS1 THBS2 LTBP4 TNC MFAP2 SLIT2

Column: 12903_2024_Article_4882.nxml-Table_2-Unnamed_3
Genes (6): BGN LUM HSPG2 DCN VCAN HAPLN1

Column: 12903_2024_Article_4882.nxml-Table_2-Unnamed_4
Genes (22): CTSL CTSZ A2M HTRA1 ADAMTSL1 CTSA LOX CTSD F2 CTSK ADAM17 CD109 ITIH2 ITIH3 ADAM9 ADAMTSL4 CSTB ADAM10 CTSB HTRA3 CTSC F13A1

Column: 12903_2024_Article_4882.nxml-Table_2-Unnamed_5
Genes (22): SERPINF1 P4HA1 SERPINB6 LOXL2 SERPINB1 PLAT TIMP3 PRSS1 PLOD2 PLOD1 MMP14 TGM2 MASP1 PLAU TIMP1 MMP2 LOXL1 P4HA2 SERPINH1 TIMP2 SERPINE2 PLOD3

Column: 12903_2024_Article_4882.nxml-Table_2-Unnamed_6
Genes (21): LGALS1 LMAN1 ANXA6 ANXA4 PLXDC2 ANXA5 ANXA2 COLEC12 PLXND1 PLXNB2 GPC6 GPC1 LGALS3 GREM1 SEMA3C LGALS8 ANXA13 ANXA1 ANXA11 CSPG4 ANXA7

Column: 12903_2024_Article_4882.nxml-Table_2-Unnamed_7
Genes (19): S100A11 IGF2 FSTL1 HGF HCFC1 CXCL12 MDK S100A13 PTN CCBE1 S100A6 WNT5A SFRP1 S100A16 ANGPTL2 WNT5B GDF15 TGFB2 S100A10

Column: 12903_2024_Article_4882.nxml-Table_2-Unnamed_8
Genes (6): P3H3 P3H1 STK4 AIFM2 FGFR1 MYDGF
